Paper: PMC9631916
Gene lists read by software from the paper's tables and supplementary files (Rummagene). Names were converted to human gene symbols, whatever the organism studied; row order is not kept.

Column: ao2c05166_si_002.xlsx-Sensitive_Across_Methods-Unnamed_0
Caption: ao2c05166_si_002.xlsx
Genes (14): CUL3, TIMM17A, ATP5ME, FASN, NDUFS6, SLC25A46, KAT2B, AIFM1, PHKG2, SLC25A19, NFU1, ABCC1, NPRL2, SOD2

Column: ao2c05166_si_002.xlsx-Resistant_Common_Across_Methods-Unnamed_0
Caption: ao2c05166_si_002.xlsx
Genes (15): GALE, RPL31, AMDHD2, H2BC12, SLC25A25, SUV39H1, GET3, GTF2H4, RRAGA, CENPA, KDM6A, SPRED2, MANF, CDYL, KEAP1

Column: ao2c05166_si_002.xlsx-Sensitive_Mageck_FDR_0_1-id
Caption: ao2c05166_si_002.xlsx
Genes (6): NPRL2, AIFM1, PHKG2, FASN, NDUFS6, SLC25A46

Column: ao2c05166_si_002.xlsx-Resistant_Mageck_FDR_0_1-id
Caption: ao2c05166_si_002.xlsx
Genes (12): SUV39H1, AMDHD2, SPRED2, KDM6A, CDYL, RRAGA, MANF, CENPA, KEAP1, SLC25A25, RPL31, H2BC12

Column: ao2c05166_si_002.xlsx-DESeq_2_FDR_0_1-Gene
Caption: ao2c05166_si_002.xlsx
Genes (246): PRKCZ, RPL34, PTCH1, CSNK2A2, GABPA, PNP, GALE, HDAC11, INSIG2, CD46, PPIA, RAI14, CYP2C8, RTN4, EP300, SPINK1, C3, CREBBP, AIFM1, DAG1, JCHAIN, UFM1, TAL1, RRAGA, ATF6, VARS2, MTIF2, NUP37, GFPT1, EED, MOCS3, ABL1, PYGL, MECP2, RPS27A, SLC22A8, LGMN, RECQL4, MICOS13, KMT5B, RPL31, POMZP3, FANCF, COX4I1, ATP2B1, SLC25A46, CCL3, PRKCSH, CDYL, ACACA, SPO11, SKP1, AOX1, KDELR1, TUBA1C, SEH1L, CA5A, SOD2, BMPR1A, ATP5PO, FGF23, GJB2, DNAJB12, IL4R, YIF1A, HSD17B11, SUV39H1, CGGBP1, KATNA1, YY1, HSD3B1, LAMA1, IL10, TNFRSF8, MCM4, SORBS3, SYK, IFIT2, CXCL8, COX8A, DNAJB11, CSNK2A1, GPAA1, CLPX, ACOT7, ARF1, NDUFA1, CIAO3, PPWD1, CHD1L, MGST2, TMEM263, DPM2, BMP1, NFU1, UNC50, SHMT2, PHGDH, APOL3, GNB1, RPS17, PRKAR1A, MRPS23, F2, EIF4A1, DLAT, ECH1, BAX, ARHGEF9, ACSM1, PARP2, NDUFS6, GET3, DPYSL4, ATP5F1A, AASS, SPRED2, UBE2G1, TBCB, KYAT1, MEFV, ARFGAP3, ST7, SPRR1A, SCNM1, SLC25A21, EBP, MLXIPL, PIGS, TOPBP1, ECE1, UBA3, SLC39A6, THUMPD1, POU5F1B, FGF5, TXLNA, UBA5, SPC25, GRB10, IFIT3, DNAJB14, SQOR, ATOX1, FBXL3, ETFA, FBXO7, TBPL1, LONP1, MYO1C, OSR1, LGALS8, HIF1A, NDUFAF2, GSTO1, MFN1, GTF2H4, CRY1, HMOX2, IL5, XIAP, BHLHE40, HSPD1, PTPN1, COG8, RPS21, FLCN, DMAC2L, ATP5ME, ECHS1, FASN, FOXC2, MDH2, UQCRQ, TFDP2, EIF2AK3, ITPR2, SLC71A1, ELOVL1, GRPEL1, EDEM1, ABCA13, ABCC1, SETDB1, CYP4F2, USP14, EHMT2, USP7, CUL3, SEC62, ELF2, PRR15L, MPV17, EIF3E, TIMM17A, NPRL2, CDK9, SOD1, IL1RN, H2AZ1, KAT2B, KALRN, CDC25B, CFHR1, TIMM8A, PPOX, BACE1, H2BC12, SCD, ISOC1, SLC25A25, PSMB3, DICER1, ABRA, KEAP1, GTF3C5, POLD4, UBE2Q2, FADS1, SCAND1, GGCT, ERBB2, ICMT, KDM6A, XRCC6, SMARCA4, YPEL5, RAD17, NFIB, TAF11, TCF15, ANAPC11, EDEM3, GYS1, ENPP2, MRPS28, NOTCH1, FBXW7, MRPS17, RAD18, CDKL1, MTHFD2, SLC25A19, BCL2L11, MAPK14, RAB1A

Column: ao2c05166_si_002.xlsx-DeSeq_2_FDR_0_1_2sgRNAs-Gene
Caption: ao2c05166_si_002.xlsx
Genes (22): GET3, NFU1, SLC25A19, ATP5ME, NPRL2, SLC25A25, GALE, CUL3, GTF2H4, RRAGA, SUV39H1, ABCC1, SLC25A46, SOD2, H2BC12, SPRED2, AIFM1, KDM6A, FASN, TIMM17A, NDUFS6, KAT2B

Column: ao2c05166_si_002.xlsx-DeSeq2_Table_Resistant-Gene
Caption: ao2c05166_si_002.xlsx
Genes (9): GET3, KDM6A, GALE, SPRED2, GTF2H4, RRAGA, SUV39H1, H2BC12, SLC25A25

Column: ao2c05166_si_002.xlsx-DeSeq2_Sensitive-Gene; ao2c05166_si_002.xlsx-EdgeR_Sensitive_Table-Gene; ao2c05166_si_002.xlsx-Sens_Strings_Enrich_GO_Function-term_ID; ao2c05166_si_002.xlsx-Sens_Strings_Enrich_GO_Process-term_ID; ao2c05166_si_002.xlsx-Sensitive_David_Enrichment-Category
Caption: ao2c05166_si_002.xlsx
Genes (13): SOD2, SLC25A46, KAT2B, ATP5ME, ABCC1, NPRL2, AIFM1, CUL3, FASN, SLC25A19, TIMM17A, NDUFS6, NFU1

Column: ao2c05166_si_002.xlsx-EdgeR_FDR_0_1-Gene
Caption: ao2c05166_si_002.xlsx
Genes (196): PRR15L, ETFA, KEAP1, IFIT3, ACACA, RAI14, DPM2, HSPD1, KAT2B, EBP, SYK, DAG1, ELOVL1, ARHGEF9, CDC25B, NFIB, YIF1A, YPEL5, GTF2H4, CRY1, RAB1A, DNAJB12, TAL1, COG8, CSNK2A1, RTN4, PPIA, MFN1, USP14, FBXL3, UBE2G1, UBE2Q2, POMZP3, EED, TBPL1, FGF23, PPWD1, AOX1, BACE1, PNP, FLCN, ISOC1, IL10, KDM6A, USP7, RAD17, GET3, LGALS8, SOD2, ATP5F1A, H2AZ1, FBXW7, GGCT, CLPX, AASS, MCM4, RPL34, GJB2, UQCRQ, DLAT, HIF1A, MECP2, CD46, UNC50, MRPS28, EDEM1, GALE, CFHR1, CXCL8, FANCF, XIAP, RAD18, RPS21, ABCC1, PSMB3, DNAJB11, ABL1, SEC62, GFPT1, BCL2L11, CUL3, PARP2, H2BC12, LGMN, HSD3B1, IL5, PYGL, SLC25A21, SHMT2, NDUFS6, SPINK1, KALRN, FOXC2, BCL2, GRPEL1, RRAGA, ANAPC11, MDH2, SCNM1, EIF4A1, FADS1, SORBS3, EP300, MRPS17, APOL3, TMEM263, COX4I1, ENPP2, SLC25A46, GSTO1, CYP2C8, NAA20, TIMM17A, GRB10, MOCS3, RPS17, REV3L, BMPR1A, NDUFAF2, PTPN1, SLC25A25, PPOX, SPO11, SPRR1A, NUP37, ABCD3, ECH1, DNAJB14, NOTCH1, COX8A, ATP5ME, EIF2AK3, RPL31, SLC25A19, CDYL, TAF11, BMP1, NFU1, THUMPD1, ATF6, NPRL2, TUBA1C, ATP2B1, BHLHE40, ATP5PO, ARF1, ICMT, OSR1, CCL3, GYS1, LONP1, SLC39A6, C3, HSD17B11, DPYSL4, SPC25, GTF3C5, SUV39H1, KMT5B, MTHFD2, ATOX1, FASN, SKP1, MRPS23, SCAND1, EDEM3, TFDP2, POU5F1B, ECHS1, FBXO7, MAPK14, PHGDH, KATNA1, GABPA, PIGS, ST7, MYO1C, DMAC2L, SMARCA4, CIAO3, EIF3E, NDUFA1, AIFM1, GPAA1, IL1RN, SETDB1, UBA3, AMD1, YY1, SPRED2, DICER1, MTHFD1, SLC71A1, TNFRSF8, TIMM8A, TBCB

Column: ao2c05166_si_002.xlsx-Edge_FDR_0_1_2_sgRNAs-Gene
Caption: ao2c05166_si_002.xlsx
Genes (19): KAT2B, TIMM17A, FASN, ABCC1, GALE, SLC25A46, SOD2, SLC25A19, NPRL2, AIFM1, ATP5ME, KDM6A, GET3, NDUFS6, SLC25A25, SPRED2, SUV39H1, NFU1, CUL3

Column: ao2c05166_si_002.xlsx-EdgeR_Resistance_Table-Gene
Caption: ao2c05166_si_002.xlsx
Genes (6): GET3, SUV39H1, SPRED2, SLC25A25, GALE, KDM6A

Column: ao2c05166_si_002.xlsx-Resistant_David_Enrichment-Annotation_Cluster_1
Caption: ao2c05166_si_002.xlsx
Genes (10): RRAGA, H2BC12, SPRED2, CENPA, SUV39H1, SLC25A25, RPL31, GET3, KDM6A, GALE
